Paper: PMC12284509
Source: Rummagene, which extracts columns of genes from supplementary tables. Genes are given as human symbols even where the study used another organism, and not in the table's order.

Column: main.nxml-Table_2-Base_edited_gene_symbol
Genes (24): ABCD1 ACTA2 CAMK2D DMD ELP1 F9 G6PC1 HBB KCNJ13 LMNA MAPT MYH7 OTOF PAH PCDH15 PRNP PTBP1 RBM20 RHO RPE65 SMN2 SOD1 TERT USH2A
